Paper: PMC9074288 (part 2 of 2)
Gene lists read by software from the paper's tables and supplementary files (Rummagene). Names were converted to human gene symbols, whatever the organism studied; row order is not kept.

Column: 13073_2022_1048_MOESM14_ESM.xlsx-Nonlesional_drug-Symbol
Genes (93): ABL2, ADRA1B, AHR, APP, ARAF, AURKA, C5, CA9, CASP1, CASP10, CASP3, CCL11, CCND1, CD274, CENPE, CFB, CFTR, CHRM3, CHRNA5, CLDN18, COL15A1, COL6A3, EZH2, F2, FAP, FAS, FLT1, FZD1, FZD7, GPNMB, GRB2, HDAC5, HELB, HIF1A, HRH1, HSD3B1, HSP90B1, IDH2, IL2RG, IL6R, JAK2, KCND3, KDR, LTA, LYN, MAP3K5, MELK, MELTF, MKNK2, MMP1, MST1R, MUC1, NAMPT, NOS2, NPC1L1, PARP2, PDE10A, PDE11A, PDE4D, PGRMC1, PLA2G10, PLA2G4A, PLK1, PNP, POLE4, PPP3CC, PREP, PRKCA, PSMB8, PTK2B, RARA, ROR1, RXRA, SIGMAR1, SIRPA, SIRT5, SLC10A2, SLC25A6, SLC6A8, SRPK1, SSTR1, THRA, TNNC2, TOP2A, TTK, TYRO3, VAMP2, VCP, VEGFB, VKORC1, VSIR, VWF, XDH

Column: 13073_2022_1048_MOESM14_ESM.xlsx-Nonlesional_drug-Gene_Symbol_-_human_HUGO_HGNC_Entrez_Gene
Genes (94): ABL2, ADRA1B, AHR, APP, ARAF, AURKA, C5, CA9, CASP1, CASP10, CASP3, CCL11, CCND1, CD274, CENPE, CFB, CFTR, CHRM3, CHRNA5, CLDN18, COL15A1, COL6A3, EZH2, F2, FAP, FAS, FCGR3B, FLT1, FZD1, FZD7, GPNMB, GRB2, HDAC5, HELB, HIF1A, HRH1, HSD3B1, HSP90B1, IDH2, IL2RG, IL6R, JAK2, KCND3, KDR, LTA, LYN, MAP3K5, MELK, MELTF, MKNK2, MMP1, MST1R, MUC1, NAMPT, NOS2, NPC1L1, PARP2, PDE10A, PDE11A, PDE4D, PGRMC1, PLA2G10, PLA2G4A, PLK1, PNP, POLE4, PPP3CC, PREP, PRKCA, PSMB8, PTK2B, RARA, ROR1, RXRA, SIGMAR1, SIRPA, SIRT5, SLC10A2, SLC25A6, SLC6A8, SRPK1, SSTR1, THRA, TNNC2, TOP2A, TTK, TYRO3, VAMP2, VCP, VEGFB, VKORC1, VSIR, VWF, XDH

Column: 13073_2022_1048_MOESM14_ESM.xlsx-Lesional_drug-Symbol
Genes (459): ABCA1, ABCB1, ABCC1, ABCC2, ABCC8, ABL2, ACAA1, ACE, ACE2, ACHE, ACLY, ACVR2A, ACVRL1, ADA, ADAMTS5, ADK, ADRA1B, ADRA2A, ADRB1, AHR, AKR1A1, ALCAM, ALDH5A1, ALOX12, ALPI, ALPL, AMY2B, ANGPT2, ANO1, ANXA1, APOA1, APOC3, APP, ARAF, ATP1A1, ATP1A2, ATP1A3, ATP2C1, ATR, AURKA, AURKB, AVPR1B, B2M, BACE1, BDKRB2, BIRC3, BIRC5, BLK, BST1, C1R, C1S, C5, C5AR1, CA2, CA3, CA7, CA9, CACNA1A, CACNA1S, CACNB2, CALCR, CALCRL, CARTPT, CASP1, CASP10, CAT, CCL11, CCL2, CCN2, CCND1, CCR1, CCR2, CCR5, CD19, CD274, CD276, CD40, CD47, CD79B, CD80, CD86, CDA, CDC7, CDH3, CDH6, CDK1, CDK2, CDK9, CEACAM5, CEACAM6, CENPE, CFB, CHEK1, CHEK2, CHKA, CHRM3, CHRM5, CHRNA2, CHRNA5, CHRNA7, CLDN18, CNR1, CNR2, COL11A2, COL12A1, COL15A1, COL17A1, COL18A1, COL1A1, COL1A2, COL3A1, COL4A1, COL4A2, COL5A1, COL5A2, COL6A3, COL7A1, CPT2, CRBN, CREBBP, CSF2RA, CSF2RB, CSF3R, CTLA4, CTSK, CTSL, CXCL10, CXCL8, CXCR1, CXCR2, CYP17A1, CYP3A4, CYP51A1, DCTD, DDR2, DHPS, DNMT1, DPEP1, DPP4, DPYD, DRD4, DUT, EDNRA, EEF2, EFNA4, ENG, ENPP3, EPHB4, ERBB2, ESRRG, EZH1, EZH2, F10, F2, F2R, F3, F7, FAP, FAS, FASN, FCER2, FCGR2A, FCGR2C, FER, FGF2, FGFR3, FGR, FLT1, FNTA, FZD1, FZD5, FZD7, GABBR2, GABRA1, GABRA2, GABRG2, GABRP, GANC, GART, GLP1R, GLP2R, GLS, GPR119, GRIA4, GRIK1, GRIN2D, GRIN3A, GSR, HCAR2, HCAR3, HCK, HDAC1, HDAC11, HDAC2, HDAC4, HDAC5, HDAC6, HDAC8, HELB, HGF, HIF1A, HPD, HRH1, HSD3B1, HSP90B1, HSPA5, HTR1D, HTR3C, HTR5A, ICAM1, IDE, IDH2, IDO1, IFNG, IFNGR2, IL11RA, IL13RA2, IL1A, IL1B, IL1R1, IL2RG, IL3RA, IL6, IL6R, IL7R, IMPDH1, IMPDH2, INHBA, INSR, ITGAV, ITGB3, JAK2, KCND3, KCNG2, KCNH7, KCNJ2, KDM1A, KDR, KIF11, KLKB1, LAMP1, LGALS1, LGR5, LILRB2, LILRB4, LIMK2, LOXL2, LPL, LTA, LY6E, LYN, MAOA, MAOB, MAP2K2, MAP2K4, MAP3K11, MAP3K5, MAPK3, MARCKS, MARK3, MELK, MELTF, MEN1, MGAM, MKNK2, MME, MMP1, MMP10, MMP12, MMP14, MMP15, MMP19, MMP2, MMP24, MMP28, MMP3, MMP7, MR1, MTNR1A, MTOR, MUC1, MYC, NAMPT, NFKB1, NNMT, NOD2, NOS2, NR1H2, NR1H4, NR3C1, NR3C2, NRP1, NUCLEOLIN, OAZ1, ODC1, OPRM1, P2RY1, P2RY2, PAK4, PARP2, PDCD1LG2, PDE10A, PDE11A, PDE3B, PDE4B, PDE4D, PDE7B, PDGFRB, PFKFB3, PGR, PGRMC1, PHB1, PHKA2, PIM1, PIM2, PIM3, PKM, PLA2G10, PLA2G4A, PLA2G7, PLK1, PLK4, PML, PNP, POLB, POLE2, POLE4, POR, PPARA, PPAT, PPP3CC, PREP, PRIM2, PRKCD, PRKCZ, PRKDC, PRLR, PRMT1, PRMT5, PSEN1, PSMB1, PSMB10, PSMB2, PSMB5, PSMB8, PSMB9, PSMD1, PSMD2, PTAFR, PTGER2, PTGS2, PTK2B, PTK6, PTPN11, QPRT, RAD51, RAF1, RAMP3, RARA, REN, RIPK2, ROR1, ROR2, RORC, RPS6KA1, RPS6KA2, RRM1, RRM2, RXRA, RXRB, RYR1, SCN9A, SDHD, SELE, SELP, SERPINE1, SHMT1, SIGLEC8, SIGMAR1, SIRT1, SIRT5, SLAMF7, SLC10A2, SLC12A2, SLC12A4, SLC16A1, SLC1A1, SLC1A4, SLC1A7, SLC22A11, SLC22A8, SLC25A4, SLC25A6, SLC39A6, SLC5A2, SLC6A4, SLC6A8, SLC7A11, SLITRK6, SMPD1, SPHK2, SRD5A1, SRPK1, SSTR1, SSTR5, STAT3, STING1, STK36, STS, SYNCRIP, TBXAS1, TDO2, TEK, TFRC, TGFB2, TGFBR1, THRA, THRB, TLR4, TLR8, TNFRSF10B, TNFRSF13C, TNFRSF17, TNFRSF1A, TNFRSF4, TNFSF13B, TNNC2, TOP1, TOP2A, TPBG, TPM3, TRAPPC3, TREM1, TRPV1, TSLP, TSPO, TTK, TTR, TUBA1A, TUBA8, TUBB4A, TUBE1, TXN, TYMP, TYMS, TYRO3, UBA1, UGCG, USP14, VAMP2, VCP, VDR, VEGFB, VKORC1, VKORC1L1, VSIR, VWF, WEE1, XPO1

Column: 13073_2022_1048_MOESM14_ESM.xlsx-Lesional_drug-Gene_Symbol_-_human_HUGO_HGNC_Entrez_Gene
Genes (460): ABCA1, ABCB1, ABCC1, ABCC2, ABCC8, ABL2, ACAA1, ACE, ACE2, ACHE, ACLY, ACVR2A, ACVRL1, ADA, ADAMTS5, ADK, ADRA1B, ADRA2A, ADRB1, AHR, AKR1A1, ALCAM, ALDH5A1, ALOX12, ALPI, ALPL, AMY2B, ANGPT2, ANO1, ANXA1, APOA1, APOC3, APP, ARAF, ATP1A1, ATP1A2, ATP1A3, ATP2C1, ATR, AURKA, AURKB, AVPR1B, B2M, BACE1, BDKRB2, BIRC3, BIRC5, BLK, BST1, C1R, C1S, C5, C5AR1, CA2, CA3, CA7, CA9, CACNA1A, CACNA1S, CACNB2, CALCR, CALCRL, CARTPT, CASP1, CASP10, CAT, CCL11, CCL2, CCN2, CCND1, CCR1, CCR2, CCR5, CD19, CD274, CD276, CD40, CD47, CD79B, CD80, CD86, CDA, CDC7, CDH3, CDH6, CDK1, CDK2, CDK9, CEACAM5, CEACAM6, CENPE, CFB, CHEK1, CHEK2, CHKA, CHRM3, CHRM5, CHRNA2, CHRNA5, CHRNA7, CLDN18, CNR1, CNR2, COL11A2, COL12A1, COL15A1, COL17A1, COL18A1, COL1A1, COL1A2, COL3A1, COL4A1, COL4A2, COL5A1, COL5A2, COL6A3, COL7A1, CPT2, CRBN, CREBBP, CSF2RA, CSF2RB, CSF3R, CTLA4, CTSK, CTSL, CXCL10, CXCL8, CXCR1, CXCR2, CYP17A1, CYP3A4, CYP51A1, DCTD, DDR2, DHPS, DNMT1, DPEP1, DPP4, DPYD, DRD4, DUT, EDNRA, EEF2, EFNA4, ENG, ENPP3, EPHB4, ERBB2, ESRRG, EZH1, EZH2, F10, F2, F2R, F3, F7, FAP, FAS, FASN, FCER2, FCGR2A, FCGR2C, FCGR3B, FER, FGF2, FGFR3, FGR, FLT1, FNTA, FZD1, FZD5, FZD7, GABBR2, GABRA1, GABRA2, GABRG2, GABRP, GANC, GART, GLP1R, GLP2R, GLS, GPR119, GRIA4, GRIK1, GRIN2D, GRIN3A, GSR, HCAR2, HCAR3, HCK, HDAC1, HDAC11, HDAC2, HDAC4, HDAC5, HDAC6, HDAC8, HELB, HGF, HIF1A, HPD, HRH1, HSD3B1, HSP90B1, HSPA5, HTR1D, HTR3C, HTR5A, ICAM1, IDE, IDH2, IDO1, IFNG, IFNGR2, IL11RA, IL13RA2, IL1A, IL1B, IL1R1, IL2RG, IL3RA, IL6, IL6R, IL7R, IMPDH1, IMPDH2, INHBA, INSR, ITGAV, ITGB3, JAK2, KCND3, KCNG2, KCNH7, KCNJ2, KDM1A, KDR, KIF11, KLKB1, LAMP1, LGALS1, LGR5, LILRB2, LILRB4, LIMK2, LOXL2, LPL, LTA, LY6E, LYN, MAOA, MAOB, MAP2K2, MAP2K4, MAP3K11, MAP3K5, MAPK3, MARCKS, MARK3, MELK, MELTF, MEN1, MGAM, MKNK2, MME, MMP1, MMP10, MMP12, MMP14, MMP15, MMP19, MMP2, MMP24, MMP28, MMP3, MMP7, MR1, MTNR1A, MTOR, MUC1, MYC, NAMPT, NFKB1, NNMT, NOD2, NOS2, NR1H2, NR1H4, NR3C1, NR3C2, NRP1, NUCLEOLIN, OAZ1, ODC1, OPRM1, P2RY1, P2RY2, PAK4, PARP2, PDCD1LG2, PDE10A, PDE11A, PDE3B, PDE4B, PDE4D, PDE7B, PDGFRB, PFKFB3, PGR, PGRMC1, PHB1, PHKA2, PIM1, PIM2, PIM3, PKM, PLA2G10, PLA2G4A, PLA2G7, PLK1, PLK4, PML, PNP, POLB, POLE2, POLE4, POR, PPARA, PPAT, PPP3CC, PREP, PRIM2, PRKCD, PRKCZ, PRKDC, PRLR, PRMT1, PRMT5, PSEN1, PSMB1, PSMB10, PSMB2, PSMB5, PSMB8, PSMB9, PSMD1, PSMD2, PTAFR, PTGER2, PTGS2, PTK2B, PTK6, PTPN11, QPRT, RAD51, RAF1, RAMP3, RARA, REN, RIPK2, ROR1, ROR2, RORC, RPS6KA1, RPS6KA2, RRM1, RRM2, RXRA, RXRB, RYR1, SCN9A, SDHD, SELE, SELP, SERPINE1, SHMT1, SIGLEC8, SIGMAR1, SIRT1, SIRT5, SLAMF7, SLC10A2, SLC12A2, SLC12A4, SLC16A1, SLC1A1, SLC1A4, SLC1A7, SLC22A11, SLC22A8, SLC25A4, SLC25A6, SLC39A6, SLC5A2, SLC6A4, SLC6A8, SLC7A11, SLITRK6, SMPD1, SPHK2, SRD5A1, SRPK1, SSTR1, SSTR5, STAT3, STING1, STK36, STS, SYNCRIP, TBXAS1, TDO2, TEK, TFRC, TGFB2, TGFBR1, THRA, THRB, TLR4, TLR8, TNFRSF10B, TNFRSF13C, TNFRSF17, TNFRSF1A, TNFRSF4, TNFSF13B, TNNC2, TOP1, TOP2A, TPBG, TPM3, TRAPPC3, TREM1, TRPV1, TSLP, TSPO, TTK, TTR, TUBA1A, TUBA8, TUBB4A, TUBE1, TXN, TYMP, TYMS, TYRO3, UBA1, UGCG, USP14, VAMP2, VCP, VDR, VEGFB, VKORC1, VKORC1L1, VSIR, VWF, WEE1, XPO1

Column: 13073_2022_1048_MOESM14_ESM.xlsx-Overlapped_drug-ABL2
Genes (83): ADRA1B, AHR, APP, ARAF, AURKA, C5, CA9, CASP1, CASP10, CCL11, CCND1, CD274, CENPE, CFB, CHRM3, CHRNA5, CLDN18, COL15A1, COL6A3, EZH2, F2, FAP, FAS, FLT1, FZD1, FZD7, HDAC5, HELB, HIF1A, HRH1, HSD3B1, HSP90B1, IDH2, IL2RG, IL6R, JAK2, KCND3, KDR, LTA, LYN, MAP3K5, MELK, MELTF, MKNK2, MMP1, MUC1, NAMPT, NOS2, PARP2, PDE10A, PDE11A, PDE4D, PGRMC1, PLA2G10, PLA2G4A, PLK1, PNP, POLE4, PPP3CC, PREP, PSMB8, PTK2B, RARA, ROR1, RXRA, SIGMAR1, SIRT5, SLC10A2, SLC25A6, SLC6A8, SRPK1, SSTR1, THRA, TNNC2, TOP2A, TTK, TYRO3, VAMP2, VCP, VEGFB, VKORC1, VSIR, VWF

Column: 13073_2022_1048_MOESM14_ESM.xlsx-Nonlesional_UR-Upstream_Regulator
Genes (29): AR, AREG, CASR, CD28, CD40LG, CSF2, EGF, ESR1, FGF2, HGF, IFNB1, IFNG, IL17A, IL1A, IL1B, IL2, IL22, IL4, IL5, IL6, NR3C1, NRG1, OSM, PTGER2, RARA, TLR4, TNF, VEGFA, VEGFC

Column: 13073_2022_1048_MOESM14_ESM.xlsx-Lesional_UR-Upstream_Regulator
Genes (137): ACKR2, AGT, ANGPT2, AR, AREG, BDNF, BMP10, BTC, C5, C5AR1, CASR, CCL11, CCL2, CCL3, CCL5, CCR2, CD14, CD28, CD36, CD40, CD40LG, CSF1, CSF2, CSF3, CTLA4, CTSG, CXCL1, CXCL12, CXCL3, CXCR4, EBI3, EDN1, EGF, EPO, ESR2, F2R, F2RL1, F3, FCGR2A, FGF2, HCAR2, HGF, IFNA10, IFNA14, IFNA2, IFNA21, IFNA4, IFNA5, IFNA6, IFNA7, IFNAR1, IFNAR2, IFNB1, IFNE, IFNG, IFNK, IFNL1, IFNW1, IGF1, IL10RA, IL11RA, IL12A, IL12B, IL13, IL15, IL17A, IL17C, IL17F, IL17RA, IL18, IL1A, IL1B, IL1R2, IL1RN, IL2, IL21, IL22, IL23A, IL27, IL3, IL33, IL36A, IL36B, IL36R, IL37, IL5, IL6, IL6R, ITGA2, ITGAM, ITGAV, JAG2, KITLG, LTA, MIF, NAMPT, NR3C1, NRG1, OLR1, OSM, PDGFB, PDGFC, PF4, PGF, PLAUR, PPARA, PPARD, PPARG, PRL, PTAFR, PTGER2, PTGER4, RORC, RXRA, SELP, SEMA7A, SIGIRR, SOAT1, SPP1, TGFA, TGFB2, TGFB3, TLR3, TLR4, TLR5, TLR7, TLR9, TNF, TNFRSF17, TNFSF11, TNFSF12, TNFSF14, TREM1, TSLP, TYROBP, VEGFA, VIPR1

Column: 13073_2022_1048_MOESM13_ESM.xlsx-Nonlesional_drug-Symbol; 13073_2022_1048_MOESM13_ESM.xlsx-Nonlesional_drug-Gene_Symbol_-_human_HUGO_HGNC_Entrez_Gene
Caption: showed thousands of DEGs that differed greatly between the two states (Additional files 12, **13**)  Additional file 13. Results for bulk data (UC) including DEGs, pathway enrichment analysis, drug targets results, and URs in lesional and non-lesional samples compared to healthy control
Genes (206): ABCB1, ABCC2, ABL2, ACAA1, ACVR2A, ACVRL1, AKR1A1, ALCAM, ANO1, ANPEP, ATP6V1A, BACE1, BCR, BIRC2, BSG, C3, CA12, CA13, CA2, CA4, CACNA1C, CACNA1F, CACNA2D2, CACNB1, CAPN2, CASP3, CAT, CCND1, CD200, CD276, CD40, CD44, CD46, CD74, CDH3, CDK19, CEACAM1, CLU, COL10A1, COL14A1, COL15A1, COL1A1, COL1A2, COL5A1, COL6A2, COMT, CPT1A, CPT2, CRBN, CXCR4, DLL4, DPEP1, DPYD, EFNB2, EGLN3, ENPP3, EPCAM, EPHA2, EPHA3, EPHB4, F3, FASN, FGFR1, FGFR2, FGFR3, FN1, FOSL1, FPGS, FRK, FURIN, FYN, GANC, GCG, GHRHR, GLS, GPA33, GUCY1A2, HDAC4, HDAC7, HMOX1, HPGD, HPRT1, HSD3B1, HSD3B2, HTR4, HYAL2, IDH2, IFNGR2, IL13RA1, IL1B, IL4R, IL6R, IL7R, IRAK4, KCND3, KCNJ2, KCNMB3, KCNN4, KCNQ1, KIR3DL2, KRT20, LDLR, LGALS3, LGR5, LY6E, MAP3K5, MAPK1, MAPK14, MAPKAPK2, MARCKS, MGAM, MIF, MKNK1, MMP14, MMP15, MMUT, MTNR1A, MUC1, MYC, MYD88, NECTIN4, NPR1, NR1H4, OAZ1, ODC1, P2RY1, PAK1, PDE4A, PDE4B, PDE4D, PDE8A, PDP1, PER1, PFKFB3, PGRMC1, PIM3, PKM, PLA2G2A, PML, PPARA, PPARD, PPARG, PREP, PRKCE, PRKCZ, PSEN1, PTGER4, PTGS2, PTK6, PTK7, QPRT, RAF1, RAMP2, RAMP3, RARG, RELA, ROCK2, ROR1, ROR2, RORC, ROS1, RPS6KA2, RPS6KA6, RSPO3, SCNN1G, SDC1, SDHD, SELP, SLC12A2, SLC12A3, SLC16A1, SLC18A1, SLC1A1, SLC25A4, SLC25A5, SLC52A2, SLC6A4, SLC9A3, SOS1, SPHK2, SSTR1, SSTR2, STING1, TBXAS1, TEK, TGFB3, TGFBR1, TGFBR2, TMEM37, TNC, TNF, TNFRSF10A, TNFSF10, TPBG, TPM3, TPMT, TUBA1A, TUBA8, TUBB, TUBB2A, TUBB4B, TXNRD1, TYRO3, VEGFC, VWF, XK

Column: 13073_2022_1048_MOESM13_ESM.xlsx-Lesional_drug-Symbol
Genes (706): ABAT, ABCB1, ABCC1, ABL1, ABL2, ACAA1, ACLY, ACVR2A, ADA, ADAMTS5, ADH1A, ADH1B, ADH1C, ADORA2B, ADRB2, AHR, AKR1A1, AKR1B1, AKR1C3, AKR1D1, AKT3, ALAD, ALCAM, ALDH5A1, ALOX5, ALPI, ALPL, ALPP, AMY2B, ANGPT2, ANGPTL3, ANO1, ANPEP, ANXA1, ARAF, ASIC3, ATM, ATP1A1, ATP1A2, ATP2C1, ATP6V1B2, ATR, AURKB, AXL, B2M, BACE1, BCHE, BCL2, BCL2L12, BCR, BIRC2, BIRC3, BIRC5, BRD2, BSG, BTK, BTLA, C1R, C1S, C3, C5, C5AR1, CA1, CA12, CA2, CA3, CA4, CA5B, CA7, CACNA1A, CACNA1C, CACNA1D, CACNA1F, CACNA2D1, CACNA2D2, CACNB1, CACNB2, CACNB3, CALCRL, CAPN2, CAPN9, CASP1, CASP10, CASP3, CAT, CCKAR, CCL11, CCL2, CCN2, CCND1, CCR1, CCR2, CCR4, CCR5, CD19, CD2, CD200, CD22, CD247, CD248, CD27, CD274, CD276, CD28, CD33, CD37, CD38, CD3D, CD3E, CD3G, CD4, CD40, CD44, CD46, CD47, CD52, CD74, CD79B, CD80, CD86, CDC7, CDH3, CDH6, CDK1, CDK10, CDK19, CDK2, CDK8, CENPE, CETP, CFB, CFTR, CHEK1, CHKA, CHRM1, CHRM5, CHRNA1, CHRNA7, CLDN18, CLU, COL12A1, COL14A1, COL15A1, COL18A1, COL1A1, COL1A2, COL3A1, COL4A1, COL4A2, COL4A4, COL5A1, COL5A2, COL6A1, COL6A2, COL6A3, COL7A1, COL8A1, COL9A1, COMT, CPT1A, CPT2, CRBN, CSF1, CSF1R, CSF2RA, CSF2RB, CSF3R, CSK, CTLA4, CTPS1, CTSK, CTSL, CXCL10, CXCL12, CXCL8, CXCR1, CXCR2, CXCR4, CYP17A1, CYP2C19, CYP3A4, CYSLTR1, DDC, DDR1, DDR2, DKK1, DLD, DLL4, DMD, DNMT1, DPP4, DPYD, DRD5, EDNRA, EDNRB, EED, EFNA4, EGFR, EIF2AK2, ENG, ENPP3, ENTPD1, EP300, EPHA2, EPHA3, EPHB4, ERBB2, ERBB3, ESR1, ESR2, ESRRG, F2, F2R, F3, F5, F9, FAP, FASN, FCGR2A, FCGR2B, FCGR2C, FCRL5, FDPS, FER, FES, FGF2, FGFR1, FGFR2, FGFR3, FGG, FGR, FKBP1A, FLT1, FLT3, FLT4, FN1, FNDC1, FNTA, FOSL1, FPGS, FRK, FURIN, FYN, FZD1, FZD10, FZD5, FZD7, FZD8, GABRA2, GABRA5, GABRB2, GABRB3, GABRE, GABRP, GANAB, GANC, GART, GAS6, GGCX, GGPS1, GHR, GHRHR, GLA, GLP2R, GLRA2, GLS, GMPS, GNRH1, GPA33, GPR119, GPR84, GRIA3, GRIN2A, GRIN2C, GRM1, GRM8, GSS, GUCY1A1, GUCY1A2, GUCY1B1, GUCY2C, HAVCR1, HAVCR2, HBEGF, HCAR2, HCAR3, HCK, HCRTR2, HDAC11, HDAC4, HDAC6, HDAC7, HELB, HGF, HIF1A, HLA-DRB1, HMGCR, HMOX1, HPD, HPGD, HPSE, HRH2, HSD3B1, HSD3B2, HSP90AB1, HSP90B1, HSPA5, HTR1B, HTR1D, HTR3C, HTR3D, HTR3E, HTR4, HYAL1, HYAL2, ICAM1, ICOS, IDH1, IDH2, IDO1, IFNAR2, IFNG, IFNGR1, IL10, IL11RA, IL13RA1, IL13RA2, IL15, IL17A, IL17RA, IL1A, IL1B, IL1R1, IL1RAP, IL2, IL21R, IL23A, IL27, IL2RA, IL2RB, IL3RA, IL5RA, IL6, IL6R, IL7R, ILDR2, IMPDH1, INHBA, INPP5D, INSR, ITGA4, ITGAL, ITGAM, ITGAV, ITGB3, ITGB7, ITK, JAK1, JAK2, JAK3, KCNA2, KCNA3, KCNB1, KCNC1, KCND1, KCND3, KCNE2, KCNJ2, KCNJ8, KCNMA1, KCNMB2, KCNN4, KDR, KIF11, KIR3DL2, KIT, KLKB1, KLRC1, KRAS, KRT20, LAG3, LCK, LDLR, LGALS1, LGALS3, LILRB2, LILRB4, LIMK1, LIPF, LOXL2, LPL, LTB4R2, LTK, LY6E, LYN, MADCAM1, MALT1, MAOA, MAOB, MAP1A, MAP2K1, MAP3K1, MAP3K5, MAPK1, MAPK13, MAPK14, MAPK3, MAPK9, MAPKAPK2, MARCKS, MCL1, MDM2, MELK, MET, MGAM, MIF, MKNK2, MME, MMP1, MMP10, MMP12, MMP14, MMP19, MMP2, MMP24, MMP25, MMP27, MMP28, MMP3, MMP7, MMP9, MMUT, MPEG1, MPL, MR1, MRC1, MS4A1, MTOR, MUC1, MUC16, MYC, MYD88, MYLK, NAMPT, NECTIN4, NFE2L2, NLRP3, NNMT, NOD2, NOS2, NOS3, NOX4, NPC1L1, NPR1, NPR3, NQO2, NR1H2, NR1H4, NR3C2, NRP1, NTRK2, NUCLEOLIN, OAZ1, ODC1, OGFR, OPRM1, P2RY1, P2RY2, PAK1, PAK4, PARP1, PCSK9, PDCD1, PDCD1LG2, PDE10A, PDE3A, PDE4A, PDE4B, PDE4C, PDE5A, PDE7A, PDE7B, PDE8A, PDGFB, PDGFRA, PDGFRB, PDK1, PDP1, PER1, PFKFB3, PGF, PGRMC1, PHB1, PHKA2, PIK3CD, PIK3CG, PIM1, PIM2, PIM3, PKM, PLA2G10, PLA2G2A, PLA2G6, PLA2G7, PLAT, PLCL1, PLK1, PMEL, PML, PNP, POLB, POLE, POR, PPARA, PPARD, PPARG, PPP3CA, PPP3CC, PPP3R1, PRDX5, PRKAA1, PRKCB, PRKCD, PRKCH, PRKCI, PRKCQ, PRKCZ, PRKDC, PRLR, PRMT1, PROM1, PSEN1, PSMB1, PSMB10, PSMB2, PSMB8, PSMB9, PSMD1, PTAFR, PTGFR, PTGIR, PTGR2, PTGS1, PTGS2, PTHLH, PTK2, PTK6, PTK7, PTPN1, PTPN11, PTPRC, QPRT, RAF1, RAMP2, RAMP3, RARG, RELA, REN, RGS16, RIPK2, ROCK2, ROR2, RORC, ROS1, RPS6KA1, RPS6KA2, RPS6KA3, RPS6KA6, RRM1, RRM2, RRM2B, RSPO3, RXRA, RXRB, RXRG, RYR1, S1PR1, S1PR4, SCN3A, SCN9A, SCNN1A, SCNN1B, SCTR, SDC1, SDHD, SELE, SELP, SEMA4D, SERPINE1, SIGMAR1, SIRPA, SIRT5, SLAMF6, SLAMF7, SLC10A2, SLC12A3, SLC12A4, SLC16A1, SLC18A1, SLC1A1, SLC1A3, SLC1A4, SLC1A6, SLC1A7, SLC22A11, SLC22A8, SLC25A4, SLC25A5, SLC25A6, SLC39A6, SLC52A2, SLC6A12, SLC6A4, SLC6A5, SLC7A11, SLC8A1, SLC9A1, SLC9A3, SMO, SOS1, SPHK2, SRD5A1, SSTR1, SSTR2, STAB1, STAT3, STING1, STIP1, STS, SV2A, SYK, SYNCRIP, TACR1, TACR2, TACSTD2, TBXAS1, TDO2, TEK, TFPI, TGFB1, TGFB2, TGFB3, TGFBR1, TGFBR2, THRA, THRB, TIGIT, TIPARP, TLR2, TLR4, TLR8, TLR9, TMEM37, TNC, TNF, TNFRSF10A, TNFRSF10B, TNFRSF12A, TNFRSF17, TNFRSF18, TNFRSF1A, TNFRSF4, TNFRSF9, TNFSF10, TNFSF11, TNFSF13B, TNK2, TNNC1, TNNC2, TOP1, TOP1MT, TOP2A, TPBG, TPH1, TPMT, TREM1, TRPV1, TSHR, TSPO, TTR, TUBA1A, TUBA8, TUBB, TUBB1, TUBB2A, TUBB3, TUBG1, TUBG2, TYK2, TYMP, TYMS, TYR, TYRO3, USP14, VAMP1, VAMP2, VCP, VDR, VEGFC, VKORC1, VKORC1L1, VWF, WEE1, XDH, XK, XPO1

Column: 13073_2022_1048_MOESM13_ESM.xlsx-Lesional_drug-Gene_Symbol_-_human_HUGO_HGNC_Entrez_Gene
Genes (707): ABAT, ABCB1, ABCC1, ABL1, ABL2, ACAA1, ACLY, ACVR2A, ADA, ADAMTS5, ADH1A, ADH1B, ADH1C, ADORA2B, ADRB2, AHR, AKR1A1, AKR1B1, AKR1C3, AKR1D1, AKT3, ALAD, ALCAM, ALDH5A1, ALOX5, ALPI, ALPL, ALPP, AMY2B, ANGPT2, ANGPTL3, ANO1, ANPEP, ANXA1, ARAF, ASIC3, ATM, ATP1A1, ATP1A2, ATP2C1, ATP6V1B2, ATR, AURKB, AXL, B2M, BACE1, BCHE, BCL2, BCL2L12, BCR, BIRC2, BIRC3, BIRC5, BRD2, BSG, BTK, BTLA, C1R, C1S, C3, C5, C5AR1, CA1, CA12, CA2, CA3, CA4, CA5B, CA7, CACNA1A, CACNA1C, CACNA1D, CACNA1F, CACNA2D1, CACNA2D2, CACNB1, CACNB2, CACNB3, CALCRL, CAPN2, CAPN9, CASP1, CASP10, CASP3, CAT, CCKAR, CCL11, CCL2, CCN2, CCND1, CCR1, CCR2, CCR4, CCR5, CD19, CD2, CD200, CD22, CD247, CD248, CD27, CD274, CD276, CD28, CD33, CD37, CD38, CD3D, CD3E, CD3G, CD4, CD40, CD44, CD46, CD47, CD52, CD74, CD79B, CD80, CD86, CDC7, CDH3, CDH6, CDK1, CDK10, CDK19, CDK2, CDK8, CENPE, CETP, CFB, CFTR, CHEK1, CHKA, CHRM1, CHRM5, CHRNA1, CHRNA7, CLDN18, CLU, COL12A1, COL14A1, COL15A1, COL18A1, COL1A1, COL1A2, COL3A1, COL4A1, COL4A2, COL4A4, COL5A1, COL5A2, COL6A1, COL6A2, COL6A3, COL7A1, COL8A1, COL9A1, COMT, CPT1A, CPT2, CRBN, CSF1, CSF1R, CSF2RA, CSF2RB, CSF3R, CSK, CTLA4, CTPS1, CTSK, CTSL, CXCL10, CXCL12, CXCL8, CXCR1, CXCR2, CXCR4, CYP17A1, CYP2C19, CYP3A4, CYSLTR1, DDC, DDR1, DDR2, DKK1, DLD, DLL4, DMD, DNMT1, DPP4, DPYD, DRD5, EDNRA, EDNRB, EED, EFNA4, EGFR, EIF2AK2, ENG, ENPP3, ENTPD1, EP300, EPHA2, EPHA3, EPHB4, ERBB2, ERBB3, ESR1, ESR2, ESRRG, F2, F2R, F3, F5, F9, FAP, FASN, FCGR2A, FCGR2B, FCGR2C, FCGR3B, FCRL5, FDPS, FER, FES, FGF2, FGFR1, FGFR2, FGFR3, FGG, FGR, FKBP1A, FLT1, FLT3, FLT4, FN1, FNDC1, FNTA, FOSL1, FPGS, FRK, FURIN, FYN, FZD1, FZD10, FZD5, FZD7, FZD8, GABRA2, GABRA5, GABRB2, GABRB3, GABRE, GABRP, GANAB, GANC, GART, GAS6, GGCX, GGPS1, GHR, GHRHR, GLA, GLP2R, GLRA2, GLS, GMPS, GNRH1, GPA33, GPR119, GPR84, GRIA3, GRIN2A, GRIN2C, GRM1, GRM8, GSS, GUCY1A1, GUCY1A2, GUCY1B1, GUCY2C, HAVCR1, HAVCR2, HBEGF, HCAR2, HCAR3, HCK, HCRTR2, HDAC11, HDAC4, HDAC6, HDAC7, HELB, HGF, HIF1A, HLA-DRB1, HMGCR, HMOX1, HPD, HPGD, HPSE, HRH2, HSD3B1, HSD3B2, HSP90AB1, HSP90B1, HSPA5, HTR1B, HTR1D, HTR3C, HTR3D, HTR3E, HTR4, HYAL1, HYAL2, ICAM1, ICOS, IDH1, IDH2, IDO1, IFNAR2, IFNG, IFNGR1, IL10, IL11RA, IL13RA1, IL13RA2, IL15, IL17A, IL17RA, IL1A, IL1B, IL1R1, IL1RAP, IL2, IL21R, IL23A, IL27, IL2RA, IL2RB, IL3RA, IL5RA, IL6, IL6R, IL7R, ILDR2, IMPDH1, INHBA, INPP5D, INSR, ITGA4, ITGAL, ITGAM, ITGAV, ITGB3, ITGB7, ITK, JAK1, JAK2, JAK3, KCNA2, KCNA3, KCNB1, KCNC1, KCND1, KCND3, KCNE2, KCNJ2, KCNJ8, KCNMA1, KCNMB2, KCNN4, KDR, KIF11, KIR3DL2, KIT, KLKB1, KLRC1, KRAS, KRT20, LAG3, LCK, LDLR, LGALS1, LGALS3, LILRB2, LILRB4, LIMK1, LIPF, LOXL2, LPL, LTB4R2, LTK, LY6E, LYN, MADCAM1, MALT1, MAOA, MAOB, MAP1A, MAP2K1, MAP3K1, MAP3K5, MAPK1, MAPK13, MAPK14, MAPK3, MAPK9, MAPKAPK2, MARCKS, MCL1, MDM2, MELK, MET, MGAM, MIF, MKNK2, MME, MMP1, MMP10, MMP12, MMP14, MMP19, MMP2, MMP24, MMP25, MMP27, MMP28, MMP3, MMP7, MMP9, MMUT, MPEG1, MPL, MR1, MRC1, MS4A1, MTOR, MUC1, MUC16, MYC, MYD88, MYLK, NAMPT, NECTIN4, NFE2L2, NLRP3, NNMT, NOD2, NOS2, NOS3, NOX4, NPC1L1, NPR1, NPR3, NQO2, NR1H2, NR1H4, NR3C2, NRP1, NTRK2, NUCLEOLIN, OAZ1, ODC1, OGFR, OPRM1, P2RY1, P2RY2, PAK1, PAK4, PARP1, PCSK9, PDCD1, PDCD1LG2, PDE10A, PDE3A, PDE4A, PDE4B, PDE4C, PDE5A, PDE7A, PDE7B, PDE8A, PDGFB, PDGFRA, PDGFRB, PDK1, PDP1, PER1, PFKFB3, PGF, PGRMC1, PHB1, PHKA2, PIK3CD, PIK3CG, PIM1, PIM2, PIM3, PKM, PLA2G10, PLA2G2A, PLA2G6, PLA2G7, PLAT, PLCL1, PLK1, PMEL, PML, PNP, POLB, POLE, POR, PPARA, PPARD, PPARG, PPP3CA, PPP3CC, PPP3R1, PRDX5, PRKAA1, PRKCB, PRKCD, PRKCH, PRKCI, PRKCQ, PRKCZ, PRKDC, PRLR, PRMT1, PROM1, PSEN1, PSMB1, PSMB10, PSMB2, PSMB8, PSMB9, PSMD1, PTAFR, PTGFR, PTGIR, PTGR2, PTGS1, PTGS2, PTHLH, PTK2, PTK6, PTK7, PTPN1, PTPN11, PTPRC, QPRT, RAF1, RAMP2, RAMP3, RARG, RELA, REN, RGS16, RIPK2, ROCK2, ROR2, RORC, ROS1, RPS6KA1, RPS6KA2, RPS6KA3, RPS6KA6, RRM1, RRM2, RRM2B, RSPO3, RXRA, RXRB, RXRG, RYR1, S1PR1, S1PR4, SCN3A, SCN9A, SCNN1A, SCNN1B, SCTR, SDC1, SDHD, SELE, SELP, SEMA4D, SERPINE1, SIGMAR1, SIRPA, SIRT5, SLAMF6, SLAMF7, SLC10A2, SLC12A3, SLC12A4, SLC16A1, SLC18A1, SLC1A1, SLC1A3, SLC1A4, SLC1A6, SLC1A7, SLC22A11, SLC22A8, SLC25A4, SLC25A5, SLC25A6, SLC39A6, SLC52A2, SLC6A12, SLC6A4, SLC6A5, SLC7A11, SLC8A1, SLC9A1, SLC9A3, SMO, SOS1, SPHK2, SRD5A1, SSTR1, SSTR2, STAB1, STAT3, STING1, STIP1, STS, SV2A, SYK, SYNCRIP, TACR1, TACR2, TACSTD2, TBXAS1, TDO2, TEK, TFPI, TGFB1, TGFB2, TGFB3, TGFBR1, TGFBR2, THRA, THRB, TIGIT, TIPARP, TLR2, TLR4, TLR8, TLR9, TMEM37, TNC, TNF, TNFRSF10A, TNFRSF10B, TNFRSF12A, TNFRSF17, TNFRSF18, TNFRSF1A, TNFRSF4, TNFRSF9, TNFSF10, TNFSF11, TNFSF13B, TNK2, TNNC1, TNNC2, TOP1, TOP1MT, TOP2A, TPBG, TPH1, TPMT, TREM1, TRPV1, TSHR, TSPO, TTR, TUBA1A, TUBA8, TUBB, TUBB1, TUBB2A, TUBB3, TUBG1, TUBG2, TYK2, TYMP, TYMS, TYR, TYRO3, USP14, VAMP1, VAMP2, VCP, VDR, VEGFC, VKORC1, VKORC1L1, VWF, WEE1, XDH, XK, XPO1

Column: 13073_2022_1048_MOESM13_ESM.xlsx-Overlapped_drug-ABCB1
Genes (174): ABL2, ACAA1, ACVR2A, AKR1A1, ALCAM, ANO1, ANPEP, BACE1, BCR, BIRC2, BSG, C3, CA12, CA2, CA4, CACNA1C, CACNA1F, CACNA2D2, CACNB1, CAPN2, CASP3, CAT, CCND1, CD200, CD276, CD40, CD44, CD46, CD74, CDH3, CDK19, CLU, COL14A1, COL15A1, COL1A1, COL1A2, COL5A1, COL6A2, COMT, CPT1A, CPT2, CRBN, CXCR4, DLL4, DPYD, ENPP3, EPHA2, EPHA3, EPHB4, F3, FASN, FGFR1, FGFR2, FGFR3, FN1, FOSL1, FPGS, FRK, FURIN, FYN, GANC, GHRHR, GLS, GPA33, GUCY1A2, HDAC4, HDAC7, HMOX1, HPGD, HSD3B1, HSD3B2, HTR4, HYAL2, IDH2, IL13RA1, IL1B, IL6R, IL7R, KCND3, KCNJ2, KCNN4, KIR3DL2, KRT20, LDLR, LGALS3, LY6E, MAP3K5, MAPK1, MAPK14, MAPKAPK2, MARCKS, MGAM, MIF, MMP14, MMUT, MUC1, MYC, MYD88, NECTIN4, NPR1, NR1H4, OAZ1, ODC1, P2RY1, PAK1, PDE4A, PDE4B, PDE8A, PDP1, PER1, PFKFB3, PGRMC1, PIM3, PKM, PLA2G2A, PML, PPARA, PPARD, PPARG, PRKCZ, PSEN1, PTGS2, PTK6, PTK7, QPRT, RAF1, RAMP2, RAMP3, RARG, RELA, ROCK2, ROR2, RORC, ROS1, RPS6KA2, RPS6KA6, RSPO3, SDC1, SDHD, SELP, SLC12A3, SLC16A1, SLC18A1, SLC1A1, SLC25A4, SLC25A5, SLC52A2, SLC6A4, SLC9A3, SOS1, SPHK2, SSTR1, SSTR2, STING1, TBXAS1, TEK, TGFB3, TGFBR1, TGFBR2, TMEM37, TNC, TNF, TNFRSF10A, TNFSF10, TPBG, TPMT, TUBA1A, TUBA8, TUBB, TUBB2A, TYRO3, VEGFC, VWF, XK

Column: 13073_2022_1048_MOESM13_ESM.xlsx-Nonlesional_UR-Upstream_Regulator
Genes (60): AGT, AHR, CAV1, CCR2, CD28, CD40LG, CSF1, CSF2, CTSG, CXCL12, CXCR4, EDN1, EGF, EPO, ESR1, F2R, F2RL1, FGF2, FGF7, GH1, GRP, HGF, HNF4A, IFNG, IGF1, IGF1R, IL17A, IL1A, IL1B, IL2, IL3, IL36B, IL6, ITGA5, JAG1, MDK, NAMPT, NCR2, NGF, NR1I3, NRG1, PDGFC, PPARA, PPARD, PPARG, PTGER4, S1PR2, SPP1, TGFB1, TGFB2, TGFB3, TLR3, TLR4, TLR9, TNF, TNFSF11, TREM1, VEGFA, WNT1, WNT5A

Column: 13073_2022_1048_MOESM13_ESM.xlsx-Lesional_UR-Upstream_Regulator
Genes (225): ACKR2, ADGRF5, ADORA3, AGER, AGT, AGTR1, AIMP1, ANGPT2, AR, AREG, BMP10, BMP4, BMP6, BTC, BTNL2, C5, C5AR1, CASR, CCL11, CCL18, CCL19, CCL2, CCL22, CCL3, CCL5, CCN2, CCR2, CD14, CD2, CD244, CD28, CD36, CD3E, CD40, CD40LG, CD86, CHRNA7, CLEC11A, CLEC1B, CLEC7A, CNR1, CSF1, CSF2, CSF2RB, CSF3, CTLA4, CTSG, CXCL1, CXCL10, CXCL12, CXCL2, CXCL3, CXCL5, CXCL8, CXCR4, DKK1, EBI3, EDN1, EDNRA, EGF, EPO, EREG, ESRRG, F2R, F2RL1, F3, FCGR1A, FCGR2A, FGF10, FGF2, FGF4, FGF7, FGF8, FLT3LG, GDF2, GDNF, GH1, GPER1, HBEGF, HGF, HNF4A, ICAM1, ICOS, IFNA10, IFNA14, IFNA17, IFNA2, IFNA21, IFNA4, IFNA5, IFNA6, IFNA7, IFNAR1, IFNAR2, IFNB1, IFNE, IFNG, IFNGR1, IFNK, IFNL1, IFNL3, IFNL4, IFNW1, IGF1, IGF2, IL10RA, IL11RA, IL12A, IL12B, IL13, IL15, IL16, IL17A, IL17C, IL17F, IL17RA, IL18, IL1A, IL1B, IL1R1, IL1R2, IL1RN, IL2, IL21, IL22, IL23A, IL26, IL27, IL27RA, IL3, IL32, IL33, IL36A, IL36B, IL36G, IL36R, IL36RN, IL37, IL4, IL5, IL6, IL6R, IL7, IL9, INHA, ITGA2, ITGAM, ITGAV, JAG1, JAG2, KITLG, LEP, LIF, LILRB1, LRP1, LTA, LTB, LTB4R, MIF, NAMPT, NCR1, NCR2, NGF, NR1H4, NR3C1, NR3C2, NRG1, OLR1, OSM, PDGFB, PDGFC, PF4, PGF, PLA2R1, PLAUR, PPARA, PPARD, PPARG, PPBP, PRL, PTAFR, PTGER2, PTGER4, RORC, RXRA, S1PR2, SCGB1A1, SELL, SELP, SEMA7A, SIGIRR, SOAT1, SPP1, TACR1, TGFA, TGFB1, TGFB2, TGFB3, THPO, TLR1, TLR2, TLR3, TLR4, TLR5, TLR7, TLR8, TLR9, TNF, TNFRSF1A, TNFRSF1B, TNFSF10, TNFSF11, TNFSF12, TNFSF13B, TNFSF14, TNFSF15, TNFSF9, TREM1, TSLP, TYROBP, ULBP1, VEGFA, VIPR1, WNT1, WNT3A
